Paper: PMC9293983 (part 1 of 2)
Gene lists read by software from the paper's tables and supplementary files (Rummagene). Names were converted to human gene symbols, whatever the organism studied; row order is not kept.

Column: 41419_2022_5053_MOESM10_ESM.doc-0-Name
Caption: Supplementary data 7
Genes (10): ACTB, BCL2, CYB5A, GAPDH, HIF1A, MAP1LC3B, MMP9, STAT3, STOML2, VCL

Column: 41419_2022_5053_MOESM4_ESM.xlsx-Sheet1-gene
Caption: [20]. We performed a supervised analysis to identify robust and representative prognostic proteins (Fig. **1**)  Supplementary data 1
Genes (42): ACAA2, ACAD11, ACADL, ACADM, ACADS, ACOT12, ACOX2, ACSL1, ACSM3, ACY1, ADH1A, ADH1B, AKR1D1, ALDH2, BDH1, BHMT, BHMT2, CAT, CBR4, CYB5A, CYP2B6, CYP4F2, CYP4V2, DCXR, DHRS1, ECHDC2, ETFDH, ETNPPL, GRHPR, GSTZ1, KIF4A, KMO, NCAPG, PCK2, PON3, PYCR2, SARDH, SLC22A1, SLC25A20, STARD5, THNSL2, UGP2

Column: 41419_2022_5053_MOESM7_ESM.xlsx-Group_M3-con-VS-M3-CYB5AOE_DE_s-GeneID
Caption: differential expression genes (|fold change| > 2, p < 0.05) were filtered (Supplementary data **4**)  Supplementary data 4
Genes (933): AARSD1, ABCA1, ABCA3, ABCB6, ABCC3, ABCC5, ABCC6, ABCG1, ABHD8, ABI1, ACAD10, ACOT1, ACSF2, ACSL1, ACSL5, ACTG1, ACVR1B, ACYP2, ADAMTS5, ADGRA2, ADM, ADM2, ADPRHL1, ADSS1, AGO4, AGPAT1, AGRN, AGT, AHNAK2, AIG1, AK2, AKAP12, AKR1B10, AKR1B15, AKR1C1, AKR1C3, AKT1, ALCAM, ALDH1L2, ALDH3A1, ALDH3B1, ALDH6A1, ALPI, ALPK1, ALS2CL, AMOTL2, ANK2, ANKLE2, ANKRD49, ANKRD9, ANKS3, ANXA2, ANXA3, ANXA9, AOC2, AOC3, AOPEP, AP1M2, APEH, APLP1, APRT, APTX, ARFRP1, ARHGAP45, ARHGEF25, ARHGEF28, ARHGEF40, ARID4A, ARL14, ARMC6, ARNT2, ARPC4, ARPIN, ARSD, AS3MT, ASNS, ATAD3B, ATG12, ATG5, ATG9A, ATP2A3, ATP5F1B, ATP5MC2, ATP5MG, ATP6V0A1, ATP7A, ATXN2L, ATXN7L2, B4GALT2, B4GALT4, BABAM1, BACE1, BAG6, BBS1, BCAM, BCAR1, BCAS4, BCKDK, BCS1L, BEST1, BMF, BMP1, BNIP3L, BPHL, BRD9, BRI3, BRINP1, BRPF3, BTN2A2, C11orf24, C14orf132, C1QL1, C1QL4, C1S, C1orf21, C4B, C4orf33, C6orf89, CA11, CA9, CACYBP, CALCOCO1, CALD1, CALM2, CAMTA2, CAPN1, CAPN10, CARS1, CASP1, CASP14, CCDC106, CCDC107, CCDC69, CCL2, CCN1, CCN2, CCND1, CCP110, CCR10, CD180, CD55, CD74, CDC25B, CDCP1, CDH13, CDH24, CDK18, CDK2AP1, CDKN2A, CDKN2B, CEP131, CEP63, CEP70, CES2, CFAP298, CFAP44, CFAP45, CFB, CFD, CFH, CHAC1, CHORDC1, CHTF18, CHURC1, CLCA2, CLDN7, CLK1, CLPTM1L, CLTCL1, CLU, CNN2, CNTLN, COG4, COL15A1, COL16A1, COL3A1, COL4A5, COL4A6, COL7A1, COL9A3, COMMD4, COQ9, COX6C, COXFA4L2, CP, CPNE1, CRAT, CREB3L3, CREB3L4, CRTC1, CRYL1, CSAD, CSE1L, CTBS, CTDSPL, CTH, CTNNA1, CTNNBIP1, CTPS1, CTSF, CUL4A, CYB5A, CYBRD1, DAG1, DAGLB, DBNL, DCAF6, DCN, DCTD, DCTN5, DCXR, DDA1, DDIAS, DDIT4, DDX19A, DDX51, DEAF1, DENND1A, DENND2B, DENND5B, DFFA, DGKZ, DHCR7, DHRS1, DHRS3, DHX37, DIMT1, DKC1, DMKN, DNAH5, DNAJC2, DNAL4, DNHD1, DOCK6, DOK1, DPH2, DPP9, DRC10, DSTYK, DTNA, DTWD1, DUS3L, DUT, DYRK1B, DYSF, EBAG9, EBNA1BP2, ECHDC1, ECHDC3, EDIL3, EEF1AKMT1, EEF1B2, EEF1D, EFCAB11, EHMT2, EIF2S1, EIF3K, EIF4E2, EIF4G2, EIF5A, ELMO3, ELOC, ELOVL1, ELP3, EMC10, EMC9, EML1, ENO3, ENTPD2, ENTPD6, EP400, EPHA2, EPHA6, EPS8L2, EREG, ERGIC3, ERMP1, ETFB, ETFRF1, ETV5, EVA1A, EVI5L, EVL, EXOC3L4, EXOSC7, EZR, F2RL2, F8, FABP5, FAIM, FAM171A2, FAM50B, FANCI, FARP1, FBXL16, FBXO32, FBXO4, FBXO44, FCHSD1, FGD1, FGD6, FGF11, FGFR1OP2, FIBCD1, FKBP4, FLNA, FLVCR2, FNIP2, FOSL1, FOXO4, FOXO6, FRAT1, FSTL1, FTH1, FTSJ1, FUT6, GAA, GALE, GALK1, GART, GAS6, GBP2, GCDH, GDF15, GET3, GIPC3, GIT2, GJB3, GLYCTK, GMPR2, GORAB, GORASP1, GOSR2, GP1BA, GPATCH4, GPER1, GPNMB, GPR153, GPR87, GPRC5A, GRB7, GREB1, GRN, GSDME, GSTA4, GSTZ1, GTPBP3, GTPBP6, GULP1, H2BC21, H6PD, HARS1, HBEGF, HBP1, HDAC1, HDAC5, HDAC6, HDAC7, HELZ2, HERC4, HERPUD1, HHIPL2, HLA-B, HLA-C, HMGXB3, HNMT, HNRNPC, HNRNPD, HNRNPH1, HNRNPU, HOMER2, HPD, HPS1, HRAS, HS1BP3, HSD17B1, HSP90AB1, HSPA1A, HSPA1B, HSPA8, HSPB8, HSPD1, HSPH1, HTR1D, HTRA3, HUS1, ID2, IDH1, IER2, IFI27L2, IFI44L, IFI6, IFITM1, IFITM10, IFNAR2, IFRD2, IFTAP, IGFBP6, IGHMBP2, IL18, IL6, IL6ST, ILF3, INAFM1, INF2, ING4, INPP5B, INTS1, INTS11, IQGAP2, IRF3, ISOC2, ITFG2, ITGAE, ITGB1BP1, ITIH4, JPH2, JUN, KALRN, KANK4, KANSL1, KAT2B, KAZALD1, KCNJ12, KCNK15, KCNK3, KCNMB4, KCTD18, KDM2B, KIF4A, KLHDC2, KLHL24, KRT17, KRT7, KRT80, KYAT1, LAMB2, LAMC2, LAMTOR4, LANCL2, LGALS1, LHPP, LIMA1, LIMS2, LPAR1, LRP10, LRP3, LRRC26, LRRC61, LRRCC1, LTAP1, LTBP3, LUM, LY6K, MACF1, MACROH2A1, MACROH2A2, MAGEA3, MAMDC4, MAMLD1, MAN1B1, MAN2B2, MAN2C1, MAP3K10, MAP6D1, MAP7D3, MAT2B, MBNL1, MDH2, ME2, MECP2, MEGF8, MEIS3, MELTF, METTL25B, MFAP5, MFF, MFSD12, MFSD6, MICAL2, MICALL2, MINDY2, MINK1, MISP, MKLN1, MLKL, MLST8, MLX, MLXIPL, MMD, MME, MMP11, MMP13, MMP16, MORN1, MORN4, MPDU1, MPP3, MR1, MRE11, MROH6, MRPL18, MRPL19, MRPL21, MRPL37, MRPL48, MSL3, MSRB2, MTG2, MTHFD1L, MUC1, MXD3, MXI1, MYL6, MYL9, MYO1C, MYO1D, MYO1G, NAA15, NADK, NAPA, NCCRP1, NCK1, NDUFAF5, NDUFS4, NEDD8, NEDD9, NELFCD, NEO1, NEURL1B, NEXN, NFKB2, NHEJ1, NKX2-5, NLRC5, NME1, NME2, NME6, NOL8, NOP2, NOP53, NOP56, NPEPPS, NPM1, NR4A1, NR4A2, NUDT5, NUP58, NUP85, NUPR1, OAS3, OBSCN, OBSL1, ODAD2, ODC1, OGDHL, OGG1, OLFML3, ORAI3, OS9, OSBPL5, OSBPL9, OVGP1, OXCT1, P2RX5, P2RY2, P4HTM, PABPC1, PACS2, PADI3, PALM, PAN2, PAPLN, PAPOLA, PARP14, PBXIP1, PC, PCBP2, PCBP4, PCK2, PCSK1, PCSK9, PCYOX1L, PDCD2, PDCL3, PDGFD, PDK1, PDK4, PDLIM7, PDPR, PDZD7, PGLS, PGPEP1, PHB2, PHF21A, PHGDH, PHLDB1, PIAS2, PICALM, PIEZO1, PIGT, PIK3C3, PIMREG, PINX1, PIP4P2, PIP5KL1, PKMYT1, PKP3, PLA2G4A, PLAC8, PLCD4, PLCL1, PLD3, PLK1, PLOD3, PLXND1, PML, PNMA2, POFUT1, POGZ, POLD1, POLD4, POLL, POLR1G, POLR3C, POLR3H, POLRMT, PPARGC1A, PPDPF, PPIA, PPM1M, PPOX, PPP6R3, PQBP1, PRDM1, PRELID1, PRKACA, PRKD2, PRMT1, PRMT2, PRODH, PRR22, PRRT3, PRSS21, PRSS56, PSD4, PSG4, PSIP1, PSMA1, PSMA2, PSMA4, PSMA7, PSMB5, PSMB7, PSMB9, PSMD13, PSTK, PTBP1, PTBP2, PTGES, PTGFR, PTK2, PXN, RAB11A, RAB26, RAB5C, RAB5IF, RALBP1, RAN, RANGAP1, RAP1GAP, RAPGEF2, RBBP7, RBIS, RBMS1, RCCD1, RDX, REEP4, RELT, RER1, RETSAT, REXO2, RFC5, RGPD5, RIMKLB, RIOX2, RIPOR1, RMI2, RNF167, RORC, RPL13, RPL13A, RPL17, RPL18, RPL18A, RPL23A, RPL26L1, RPL31, RPL36, RPL37A, RPL4, RPL7A, RPL8, RPL9, RPP14, RPP21, RPP40, RPS18, RPS26, RPS29, RPUSD1, RSRP1, RTN2, S100A4, S1PR1, SAA1, SAFB, SBK3, SCARA3, SCD5, SCLY, SCNN1A, SCPEP1, SCRN1, SDC3, SEC61G, SECTM1, SELENBP1, SEMA3B, SEMA6B, SEMA7A, SEPTIN7, SERF2, SERPINE1, SERPINE2, SETD5, SF3A1, SGSM3, SH2D5, SH3PXD2A, SHFL, SIAH1, SIN3B, SKA3, SKIC2, SKIC8, SLC19A1, SLC1A3, SLC1A5, SLC25A16, SLC25A22, SLC25A39, SLC26A6, SLC2A4RG, SLC38A2, SLC38A3, SLC4A2, SLC5A6, SLC66A3, SLC67A1, SLC67A2, SLC7A8, SLCO4A1, SLFN13, SLIT2, SMAD2, SMARCE1, SMIM14, SMIM19, SMOC1, SMPDL3B, SNAP25, SNCG, SNRNP40, SPART, SPNS2, SPOUT1, SPTLC3, SPTSSA, SRI, SRR, SRSF2, SSR4, ST3GAL4, ST6GAL1, ST6GALNAC6, ST8SIA4, STAT1, STRA6, STX1B, SVEP1, SYS1, SYT17, SYTL4, SZRD1, TAFAZZIN, TAGLN, TARBP2, TCAF1, TCEAL8, TCF3, TCOF1, TCP11L2, TEAD4, TFPI2, TGM2, TGS1, THAP1, THBS1, THEMIS2, THOC5, THOP1, THRA, TIMM44, TIMMDC1, TJP3, TKT, TLCD2, TLE4, TM4SF1, TMEM107, TMEM147, TMEM175, TMEM230, TMEM259, TMEM45A, TMEM51, TNC, TNFRSF12A, TNFRSF13C, TNFSF10, TNIP2, TNNC1, TNNT1, TNPO2, TNS2, TOX2, TP53I11, TPGS2, TPM1, TRABD, TRAF3IP2, TRAF7, TRAPPC4, TREX1, TRIM28, TRIM29, TRIM38, TRIOBP, TRIP13, TRMT2A, TSC2, TSHZ2, TSPAN1, TSPAN31, TSPAN8, TSR1, TSR3, TST, TTC31, TTLL1, TTLL3, TUBA4A, TUBB3, TUBB4A, TUBB6, TUBGCP3, TWIST1, TXNDC5, TXNRD1, TYRP1, TYW3, UAP1, UBA5, UBE2L6, UBE2V1, UBXN1, UBXN11, UFC1, UNC5B, URGCP, UROS, USP28, USP45, VAMP5, VARS1, VARS2, VASH1, VEGFA, VIM, VIT, VMAC, VPS39, VPS54, VPS9D1, WAC, WARS1, WASF3, WBP1, WDR18, WDR4, WDR6, WDR75, WDTC1, WNT7B, WWC1, YBX1, YPEL3, YPEL5, YWHAZ, ZBTB10, ZBTB45, ZCCHC24, ZDHHC11, ZFYVE19, ZMYM3, ZMYND8, ZNF106, ZNF181, ZNF346, ZNF384, ZNF395, ZNF467, ZNF532, ZNF544, ZNF580, ZNF688, ZNF692, ZNF804A, ZNRD2, ZSCAN29, ZSWIM4, ZYX

Column: 41419_2022_5053_MOESM7_ESM.xlsx-Group_M3-con-VS-M3-CYB5AOE_DE_s-GeneSymbol
Caption: differential expression genes (|fold change| > 2, p < 0.05) were filtered (Supplementary data **4**)  Supplementary data 4
Genes (949): AARSD1, ABCA1, ABCA3, ABCB6, ABCC3, ABCC5, ABCC6, ABCG1, ABHD8, ABI1, ACAD10, ACOT1, ACSF2, ACSL1, ACSL5, ACTG1, ACVR1B, ACYP2, ADAMTS5, ADGRA2, ADM, ADM2, ADPRHL1, ADSS1, AGO4, AGPAT1, AGRN, AGT, AHNAK2, AIG1, AK2, AKAP12, AKR1B10, AKR1B15, AKR1C1, AKR1C3, AKT1, ALCAM, ALDH1L2, ALDH3A1, ALDH3B1, ALDH6A1, ALPI, ALPK1, ALS2CL, AMOTL2, ANK2, ANKLE2, ANKRD49, ANKRD9, ANKS3, ANXA2, ANXA3, ANXA9, AOC2, AOC3, AOPEP, AP1M2, APEH, APLP1, APRT, APTX, ARFRP1, ARHGAP45, ARHGEF25, ARHGEF28, ARHGEF40, ARID4A, ARL14, ARMC6, ARNT2, ARPC4, ARSD, AS3MT, ASNS, ATAD3B, ATG12, ATG5, ATG9A, ATP2A3, ATP5F1B, ATP5MC2, ATP5MG, ATP6V0A1, ATP7A, ATXN2L, ATXN7L2, B4GALT2, B4GALT4, BABAM1, BACE1, BAG6, BBS1, BCAM, BCAR1, BCAS4, BCKDK, BCS1L, BEST1, BMF, BMP1, BNIP3L, BPHL, BRD9, BRI3, BRINP1, BRPF3, BTN2A2, C11orf24, C14orf132, C1QL1, C1QL4, C1S, C1orf21, C4B, C4orf33, C6orf89, CA11, CA9, CACYBP, CALCOCO1, CALD1, CALM2, CAMTA2, CAPN1, CAPN10, CARS1, CASP1, CASP14, CCDC106, CCDC107, CCDC69, CCL2, CCN1, CCN2, CCND1, CCNQ, CCP110, CCR10, CD180, CD55, CD74, CDC25B, CDCP1, CDH13, CDH24, CDK18, CDK2AP1, CDKN2A, CDKN2B, CEP63, CEP70, CES2, CFAP298, CFAP44, CFAP45, CFB, CFD, CFH, CHAC1, CHORDC1, CHTF18, CHURC1, CLCA2, CLDN7, CLK1, CLPTM1L, CLTCL1, CLU, CNN2, CNTLN, COG4, COL15A1, COL16A1, COL3A1, COL4A5, COL4A6, COL7A1, COL9A3, COMMD4, COQ9, COX6C, COXFA4L2, CP, CPNE1, CRAT, CREB3L3, CREB3L4, CRTC1, CRYL1, CSAD, CSE1L, CTBS, CTDSPL, CTH, CTNNA1, CTNNBIP1, CTPS1, CTSF, CUL4A, CYB5A, CYBRD1, DAG1, DAGLB, DBNL, DCAF6, DCN, DCTD, DCTN5, DCXR, DDA1, DDIAS, DDIT4, DDX19A, DDX51, DEAF1, DENND1A, DENND2B, DENND5B, DFFA, DGKZ, DHCR7, DHRS1, DHRS3, DHX37, DIMT1, DKC1, DMKN, DNAH5, DNAJC2, DNAL4, DNHD1, DOCK6, DOK1, DPH2, DPP9, DRC10, DSTYK, DTNA, DTWD1, DUS3L, DUSP14, DUT, DYRK1B, DYSF, EBAG9, EBNA1BP2, ECHDC1, ECHDC3, EDIL3, EEF1AKMT1, EEF1B2, EEF1D, EFCAB11, EHMT2, EIF2S1, EIF3K, EIF4E2, EIF4G2, EIF5A, ELMO3, ELOC, ELOVL1, ELP3, EMC10, EMC9, EML1, ENO3, ENTPD2, ENTPD6, EP400, EPHA2, EPHA6, EPS8L2, EREG, ERGIC3, ERMP1, ETFB, ETFRF1, ETV5, EVA1A, EVI5L, EVL, EXOC3L4, EXOSC7, EZR, F2RL2, F8, F8A3, FABP5, FAIM, FAM171A2, FAM50B, FANCI, FARP1, FBXL16, FBXO32, FBXO4, FBXO44, FCHSD1, FGD1, FGD6, FGF11, FGFR1OP2, FIBCD1, FKBP4, FLNA, FLVCR2, FNIP2, FOSL1, FOXO4, FOXO6, FRAT1, FSTL1, FTH1, FTSJ1, FUT6, GAA, GALE, GALK1, GART, GAS6, GBP2, GCDH, GDF15, GET3, GIPC3, GIT2, GJB3, GLYCTK, GMPR2, GORAB, GORASP1, GOSR2, GP1BA, GPATCH4, GPER1, GPNMB, GPR153, GPR87, GPRC5A, GRB7, GREB1, GRN, GSDME, GSTA4, GSTZ1, GTPBP3, GTPBP6, GULP1, H2AC17, H2BC17, H2BC21, H4C12, H4C5, H4C9, H6PD, HARS1, HBEGF, HBP1, HDAC1, HDAC5, HDAC6, HDAC7, HELZ2, HERC4, HERPUD1, HHIPL2, HLA-B, HLA-C, HMGXB3, HNMT, HNRNPC, HNRNPD, HNRNPH1, HNRNPU, HOMER2, HOMEZ, HPD, HPS1, HRAS, HS1BP3, HSD17B1, HSP90AB1, HSPA1A, HSPA1B, HSPA8, HSPB8, HSPD1, HSPH1, HTR1D, HTRA3, HUS1, ID2, IDH1, IER2, IFI27L2, IFI44L, IFI6, IFITM1, IFITM10, IFNAR2, IFRD2, IFTAP, IGFBP6, IGHMBP2, IL18, IL6, IL6ST, ILF3, INAFM1, INF2, ING4, INPP5B, INTS1, INTS11, IQGAP2, IRF3, ISOC2, ITFG2, ITGAE, ITGB1BP1, ITIH4, JPH2, JUN, KALRN, KANK4, KANSL1, KAT2B, KAZALD1, KCNJ12, KCNK15, KCNK3, KCNMB4, KCTD18, KDM2B, KIF4A, KLHDC2, KLHL24, KLRC3, KRT17, KRT7, KRT80, KYAT1, LAMB2, LAMC2, LAMTOR4, LANCL2, LGALS1, LHPP, LIMA1, LIMS2, LPAR1, LRP10, LRP3, LRRC26, LRRC61, LRRCC1, LTAP1, LTBP3, LUM, LY6K, MACF1, MACROH2A1, MACROH2A2, MAGEA3, MAMDC4, MAMLD1, MAN1B1, MAN2B2, MAN2C1, MAP3K10, MAP6D1, MAP7D3, MAT2B, MBNL1, MDH2, ME2, MECP2, MEGF8, MEIS3, MELTF, METTL25B, MFAP5, MFF, MFSD12, MFSD6, MICAL2, MICALL2, MINDY2, MINK1, MISP, MKLN1, MLKL, MLST8, MLX, MLXIPL, MMD, MME, MMP11, MMP13, MMP16, MORN1, MORN4, MPDU1, MPP3, MR1, MRE11, MROH6, MRPL18, MRPL19, MRPL21, MRPL37, MRPL48, MRPS17, MSL3, MSRB2, MTG2, MTHFD1L, MUC1, MXD3, MXI1, MYL6, MYL9, MYO19, MYO1C, MYO1D, MYO1G, NAA15, NADK, NAPA, NCCRP1, NCK1, NDUFAF5, NDUFS4, NEDD8, NEDD9, NELFCD, NEO1, NEURL1B, NEXN, NFKB2, NHEJ1, NKX2-5, NLRC5, NME1, NME1-NME2, NME6, NOL8, NOP2, NOP53, NOP56, NPEPPS, NPM1, NR4A1, NR4A2, NUDT5, NUP58, NUP85, NUPR1, OAS3, OBSCN, OBSL1, ODAD2, ODC1, OGDHL, OGG1, OLFML3, ORAI3, OS9, OSBPL5, OSBPL9, OVGP1, OXCT1, P2RX5, P2RY2, P4HTM, PABPC1, PACS2, PADI3, PALM, PAN2, PAPLN, PAPOLA, PARP14, PBXIP1, PC, PCBP2, PCBP4, PCK2, PCSK1, PCSK9, PCYOX1L, PDCD2, PDCL3, PDGFD, PDK1, PDK4, PDLIM7, PDPR, PDZD7, PGLS, PGPEP1, PHB2, PHF21A, PHGDH, PHLDB1, PIAS2, PICALM, PIEZO1, PIGT, PIK3C3, PIMREG, PINX1, PIP4P2, PIP5KL1, PKMYT1, PKP3, PLA2G4A, PLAC8, PLCD4, PLCL1, PLD3, PLK1, PLOD3, PLXND1, PML, PNMA2, PNRC2, POFUT1, POGZ, POLD1, POLD4, POLL, POLR1G, POLR3C, POLR3H, POLRMT, POM121C, PPARGC1A, PPDPF, PPIA, PPM1M, PPOX, PPP6R3, PQBP1, PRDM1, PRELID1, PRKACA, PRKD2, PRMT1, PRMT2, PRODH, PRR22, PRRT3, PRSS21, PRSS56, PSD4, PSG4, PSIP1, PSMA1, PSMA2, PSMA4, PSMA7, PSMB5, PSMB7, PSMB9, PSMD13, PSTK, PTBP1, PTBP2, PTGES, PTGFR, PTK2, PXN, RAB11A, RAB26, RAB5C, RAB5IF, RALBP1, RAN, RANGAP1, RAP1GAP, RAPGEF2, RASL10B, RBBP7, RBIS, RBMS1, RCCD1, RDX, REEP4, RELT, RER1, RETSAT, REXO2, RFC5, RGPD5, RIMKLB, RIOX2, RIPOR1, RMI2, RNF167, RORC, RPL13, RPL13A, RPL17, RPL18, RPL18A, RPL23A, RPL26L1, RPL31, RPL36, RPL37A, RPL4, RPL7A, RPL8, RPL9, RPP14, RPP21, RPP40, RPS18, RPS26, RPS29, RPUSD1, RRM2, RSRP1, RTN2, S100A4, S1PR1, SAA1, SAFB, SBK3, SCARA3, SCD5, SCLY, SCNM1, SCNN1A, SCPEP1, SCRN1, SDC3, SEC61G, SECTM1, SELENBP1, SEMA3B, SEMA6B, SEMA7A, SEPTIN7, SERF2, SERPINE1, SERPINE2, SETD5, SF3A1, SGSM3, SH2D5, SH3PXD2A, SHFL, SIAH1, SIN3B, SKA3, SKIC2, SKIC8, SLC19A1, SLC1A3, SLC1A5, SLC25A16, SLC25A22, SLC25A39, SLC26A6, SLC2A4RG, SLC38A2, SLC38A3, SLC4A2, SLC5A6, SLC66A3, SLC67A1, SLC67A2, SLC7A8, SLCO4A1, SLFN13, SLIT2, SMAD2, SMARCE1, SMIM14, SMIM19, SMOC1, SMPDL3B, SNAP25, SNCG, SNRNP40, SPART, SPNS2, SPOUT1, SPTLC3, SPTSSA, SRI, SRR, SRSF2, SSR4, ST3GAL4, ST6GAL1, ST6GALNAC6, ST8SIA4, STAT1, STRA6, STX1B, SVEP1, SYS1, SYT17, SYTL4, SZRD1, TAF15, TAGLN, TARBP2, TCAF1, TCEAL8, TCF3, TCOF1, TCP11L2, TEAD4, TFPI2, TGM2, TGS1, THAP1, THBS1, THEMIS2, THOC5, THOP1, THRA, TIMM44, TIMMDC1, TJP3, TKT, TLCD2, TLE4, TM4SF1, TMEM107, TMEM147, TMEM175, TMEM230, TMEM259, TMEM45A, TMEM51, TNC, TNFRSF12A, TNFRSF13C, TNFSF10, TNIP2, TNNC1, TNNT1, TNPO2, TNS2, TOX2, TP53I11, TPGS2, TPM1, TRABD, TRAF3IP2, TRAF7, TRAPPC4, TREX1, TRIM28, TRIM29, TRIM38, TRIOBP, TRIP13, TRMT2A, TSC2, TSHZ2, TSPAN1, TSPAN31, TSPAN8, TSR1, TSR3, TST, TTC31, TTLL1, TTLL3, TUBA4A, TUBB3, TUBB4A, TUBB6, TUBGCP3, TWIST1, TXNDC5, TXNIP, TXNRD1, TYRP1, TYW3, UAP1, UBA5, UBE2L6, UBE2V1, UBXN1, UBXN11, UFC1, UNC5B, URGCP, UROS, USP28, USP45, VAMP5, VARS1, VARS2, VASH1, VEGFA, VIM, VIT, VMAC, VPS39, VPS54, VPS9D1, WAC, WARS1, WASF3, WBP1, WDR18, WDR4, WDR6, WDR75, WDTC1, WNT7B, WWC1, YBX1, YPEL3, YPEL5, YWHAZ, ZBTB10, ZBTB45, ZCCHC24, ZDHHC11, ZFYVE19, ZMYM3, ZMYND8, ZNF106, ZNF181, ZNF346, ZNF384, ZNF395, ZNF467, ZNF532, ZNF544, ZNF580, ZNF688, ZNF692, ZNF804A, ZNRD2, ZSCAN29, ZSWIM4, ZYX

Column: 41419_2022_5053_MOESM7_ESM.xlsx-Group_M3-con-Hypoxia-VS-M3-CYB5-GeneID
Caption: differential expression genes (|fold change| > 2, p < 0.05) were filtered (Supplementary data **4**)  Supplementary data 4
Genes (1092): AACS, ABCA7, ABCC3, ABCD4, ABL2, ACAA1, ACADSB, ACADVL, ACD, ACIN1, ACP1, ACTA2, ACTB, ACTG1, ACTL8, ACTR1A, ACTRT3, ADAM15, ADAP1, ADAR, ADGRG3, ADH5, ADM, ADM2, ADPGK, AEN, AGER, AGGF1, AGPAT3, AHCTF1, AHCY, AKAP13, AKAP17A, AKAP8L, AKR1B1, AKR1C1, AKT1S1, ALCAM, ALDH3A1, ALDOA, ALG12, ALG3, ALPI, AMPD2, AMZ1, ANKEF1, ANKH, ANKLE2, ANKRD11, ANKRD37, ANKRD50, ANKZF1, ANO8, ANP32A, ANXA1, ANXA11, AP2A1, AP2M1, AP3D1, ARF6, ARFIP2, ARFRP1, ARHGAP17, ARHGAP21, ARHGAP31, ARHGAP45, ARHGEF1, ARHGEF10L, ARL5A, ARL6IP4, ARMC8, ARSA, ASAH2B, ASAP3, ASCC2, ASXL1, ATF1, ATF4, ATG3, ATG4D, ATOSA, ATP13A2, ATP2A2, ATP5F1B, ATP5MF, ATP6V0A1, ATPSCKMT, ATXN7, AZI2, B2M, B3GALNT2, BACE2, BAG1, BBC3, BBS5, BCAR1, BCHE, BCL6, BCLAF1, BDNF, BECN1, BEND3, BEX3, BHLHE40, BICD1, BIN3, BLOC1S6, BMERB1, BMP1, BMP2, BPHL, BRD7, BRD8, BSG, C14orf132, C1QBP, C1R, C1S, C1orf21, C21orf91, C4B, C4BPA, C5orf46, C6orf62, CALD1, CALM2, CALML4, CALR, CAPN10, CAPN7, CAPZA1, CARD19, CAST, CAV1, CAVIN2, CBARP, CCDC12, CCDC14, CCDC18, CCDC66, CCM2, CCN5, CCND1, CCNF, CCNG2, CCNK, CCNL1, CCNL2, CCT6A, CD47, CDC42BPA, CDCP1, CDH16, CDK16, CDK17, CDK18, CDK19, CDK6, CDKN1C, CDKN2D, CEBPB, CEP72, CEP78, CEP85L, CEP97, CES2, CFB, CFD, CFH, CHAC1, CHCHD7, CHD2, CHD6, CHST11, CIT, CKB, CLASRP, CLCN4, CLCN7, CLK1, CLK2, CLK3, CLK4, CLPTM1L, CLSTN3, CNN3, CNOT3, CNTF, COG2, COG4, COL15A1, COL3A1, COL5A1, COL6A2, COMMD4, COPS2, COX4I1, COXFA4L2, CP, CPSF6, CREB3L1, CRELD1, CRELD2, CRY1, CRYL1, CS, CSGALNACT1, CSK, CTDNEP1, CTNNA1, CUL5, CUTA, CUX1, CWC15, CXXC1, CYB5A, CYBC1, CYREN, CYRIB, DAGLB, DAXX, DBP, DCAF6, DCAF8, DDIT3, DDR1, DDRGK1, DDX17, DDX19A, DDX39A, DDX42, DEDD2, DEPP1, DGCR8, DGKA, DGKZ, DHRS1, DHX15, DHX34, DHX38, DIDO1, DIP2A, DKC1, DLG1, DLX1, DMD, DMPK, DMTF1, DNAJA2, DNAJB6, DNAJC7, DOCK6, DPH1, DRG2, DSN1, DST, DUSP11, DUSP9, DYNLT1, DYSF, DZIP3, E2F6, ECHDC1, ECI2, ECPAS, ECT2, EDC4, EDIL3, EED, EEF1A1, EEF1B2, EEF2K, EFCAB14, EFNA1, EGLN3, EI24, EIF2B4, EIF2B5, EIF3B, EIF3F, EIF4A2, EIF4E, EIF4E2, EIF5, ELF3, ELL2, ELMO2, EMC4, EMC8, ENO1, ENO2, ENTREP3, EOLA1, EP400, EPHA6, ERBB2, ERCC2, ERCC3, EREG, ERF, ERGIC3, ERN1, ERVK3-1, ETS2, EVL, EXOC3, EXOC7, EXOSC10, EZH2, FAM124A, FAM174C, FANCC, FANCL, FASN, FASTK, FBRSL1, FBXL2, FBXO11, FBXO3, FBXO32, FBXO5, FBXO7, FBXO9, FDFT1, FERRY3, FHIP2B, FHL2, FIS1, FLNA, FLVCR2, FNTA, FOXJ3, FOXK1, FOXK2, FOXM1, FRMD6, FSAF1, FTH1, GADD45B, GADD45G, GALK2, GAPDH, GAPVD1, GATAD2A, GATD1, GCDH, GEMIN2, GEN1, GET1, GIPC3, GLG1, GLOD4, GLRB, GLRX, GMDS, GNAI2, GNB2, GOLGA2, GOLGA7, GOLGB1, GPBP1, GPBP1L1, GPHRB, GPI, GPS2, GRAMD1B, GRB2, GRB7, GREM2, GRHPR, GRK2, GRN, GSTZ1, GTF3C1, GUK1, H1-0, H1-10, H1-3, H2AC13, H2AC25, H2AC6, H2BC11, H2BC18, H2BC21, H2BC26, H2BC4, H2BC5, H3C4, HAUS5, HAUS7, HDAC6, HDAC7, HDLBP, HECW1, HES1, HEY1, HGS, HIF1A, HIPK3, HJURP, HLA-A, HLA-B, HLA-F, HMG20B, HMGA1, HMGB2, HMGN2, HNRNPA1, HNRNPC, HNRNPD, HNRNPDL, HNRNPL, HNRNPM, HOMER2, HPS5, HSD17B7, HSF1, HSP90AA1, HSP90B1, HSPA1B, HSPA6, HSPA8, HSPB1, HTRA3, ICE1, ICOSLG, IFI44L, IFNGR2, IFT172, IKBIP, ILF3, IMPACT, INAFM1, INKA1, INPP5K, INSIG1, INTS3, IP6K1, IPO5, IQGAP2, IRF1, ITGA1, ITGA5, ITIH4, ITPRID2, IVNS1ABP, JADE2, JDP2, JUN, KALRN, KANSL2, KCNJ12, KCTD10, KCTD13, KDM2B, KDM4C, KDM5A, KIAA1191, KICS2, KIFC3, KLC1, KLF16, KLF2, KLF3, KLHL2, KLHL42, KLLN, KMT5C, KRI1, KRT14, KRT8, KTN1, LAMA1, LAMTOR4, LANCL1, LAPTM5, LARP4B, LCMT2, LCORL, LDLR, LDLRAP1, LETMD1, LGR4, LIMCH1, LLGL2, LMAN1L, LMNB1, LOC124900467, LOC124902694, LRCH4, LRFN4, LRRC26, LRRC28, LRRCC1, LRRK1, LSM12, LSM5, LSR, LTBP1, LTBP3, LTBP4, LUC7L3, LUM, MAB21L3, MACROD1, MACROH2A2, MADD, MAF1, MALL, MAMDC2, MAN1B1, MANF, MANSC1, MAP3K11, MAPK12, MAPK7, MAPK9, MAPKAPK2, MAPKAPK5, MAPT, MARK3, MAST2, MATR3, MAX, MCC, MCM3AP, MCM7, MCRIP2, MCRS1, MCUB, ME3, MED10, MED25, MEN1, MESP1, METTL21A, METTL23, MFAP2, MFAP5, MGAT1, MIDEAS, MIEF1, MIMS1, MINK1, MISP3, MLF2, MME, MMP13, MMP24, MOGS, MOK, MORF4L1, MRPL24, MRRF, MSI2, MSMO1, MST1, MST1R, MT1X, MTA2, MTMR11, MTRR, MUC16, MVP, MYC, MYL6, MYLK3, MYO1G, MZT2A, N4BP2L2, NABP1, NAPA, NAPRT, NARF, NAT1, NCOA3, NCOA5, NCOR1, NDRG1, NDUFAF5, NDUFAF8, NDUFB4, NDUFS2, NEDD4, NEDD9, NEIL2, NEK10, NEMP1, NEU1, NFATC3, NFKBIA, NFRKB, NGEF, NGFR, NHERF2, NICOL1, NINJ2, NIPA2, NKAPD1, NMT1, NNMT, NOL11, NOL4L, NOL8, NONO, NOP2, NOP56, NPHP3, NR1D1, NR2C2, NR2F1, NSA2, NSD1, NSD2, NSFL1C, NSRP1, NSUN2, NT5C3A, NT5C3B, NUBP1, NUDT4, NUP37, NUP50, NXPE3, OAS3, OAZ1, OCEL1, OCLN, OPTN, ORC6, OSBPL5, OTUD4, P4HB, PABPC1, PACSIN2, PAFAH1B1, PAIP1, PALLD, PAM, PANK2, PARD3, PARP10, PARP2, PARP3, PARP6, PARPBP, PAWR, PCF11, PCGF1, PCNT, PDCD5, PDE3B, PDE4B, PDE4D, PDE7B, PDHB, PDLIM3, PER1, PEX13, PFKM, PGBD2, PHACTR2, PHB2, PHF19, PHGDH, PHLDA1, PHLDB2, PIAS3, PIGG, PIGL, PIGZ, PIK3CB, PIM1, PIM3, PIP4P1, PIP5K1A, PKD1, PKM, PLA2G4A, PLEKHA5, PLEKHA7, PLEKHG5, PLEKHH3, PLIN2, PMM1, PNPLA6, POGZ, POLD2, POLE, POLR1G, POLR2E, POLR3H, POMGNT1, PON2, POP1, POU2F1, POU3F3, PPARG, PPM1A, PPM1G, PPME1, PPP1R10, PPP1R15A, PPP1R3E, PPP2R3B, PPP4C, PPP5C, PRDM2, PRKAA1, PRKCSH, PRMT2, PRMT7, PRP4K, PRPF38B, PRR14, PRR16, PRR5, PRRT1, PRSS56, PSMA1, PSMC3, PSMC3IP, PSMD13, PSMG1, PSRC1, PTBP2, PTGES2, PTGES3, PTGFR, PTK7, PTMA, PTPN23, PWP2, QARS1, QKI, QSOX1, QTRT1, RAB1A, RABEP1, RABGGTB, RABL6, RAD54L, RALGDS, RANBP1, RANGAP1, RAP1GAP2, RASSF1, RB1, RBBP5, RBBP6, RBM14, RBM3, RBM39, RBM4, RBM6, RBMX, RBPJ, RBX1, RCCD1, RCN1, RECQL, RELA, RELT, REPS2, RETREG1, REXO2, RFC4, RFX5, RGS2, RHBDD3, RHOBTB3, RIMKLB, RIPOR1, RND1, RNF130, RNF149, RNF213, RNFT1, RNH1, RPL14, RPL21, RPL28, RPL30, RPL36A, RPL39L, RPL7, RPL9, RPLP0, RPS13, RPS20, RPS21, RPS24, RPS27A, RPS27L, RPS3A, RPS6, RPUSD3, RRBP1, RSRC2, RSRP1, RTN4, S100A13, S1PR1, SAA1, SACS, SAFB, SAP30BP, SARS1, SAT1, SAT2, SBK3, SCAF4, SCARB1, SCIN, SCO1, SCRN3, SDHA, SDHAF2, SELENOP, SEMA3B, SEMA4B, SEMA6B, SERP1, SERPINB3, SERPINB4, SERPINI1, SETD6, SETD7, SETMAR, SETX, SF3B2, SGK1, SGSH, SGSM3, SH3BP5L, SH3KBP1, SH3PXD2A, SHROOM3, SIDT2, SIGMAR1, SIK3, SKA2, SLAIN2, SLC10A7, SLC12A6, SLC1A4, SLC1A5, SLC20A1, SLC25A19, SLC25A29, SLC27A3, SLC2A3, SLC2A4RG, SLC2A6, SLC35A3, SLC35E2B, SLC38A2, SLC39A8, SLC39A9, SLC41A3, SLC44A2, SLC46A1, SLC4A1AP, SLC4A2, SLC6A6, SMAD2, SMARCD1, SMIM14, SMPDL3A, SNAI2, SND1, SNRNP25, SNRNP35, SNRNP70, SNX17, SNX5, SON, SORBS2, SP100, SPAG5, SPATA17, SPCS3, SPEG, SPHK1, SPINT1, SPOCD1, SPOCK1, SRCAP, SREBF1, SREBF2, SREK1, SRPK2, SRPRA, SRRM2, SRSF1, SRSF11, SRSF2, SRSF5, SRSF6, SS18L1, SSBP2, SSBP3, SSH1, ST3GAL4, ST3GAL5, STARD3NL, STAT6, STEAP4, STK24, STK26, STRA6, STT3A, STX4, SUGP1, SUMF2, SUN1, SUPT16H, SVEP1, SYNGR1, SYTL4, TAB2, TACC2, TAF1A, TAF1D, TANC1, TANC2, TAP1, TBC1D9B, TBX6, TCAIM, TCEA2, TCEAL1, TCF12, TCF19, TCF25, TCHP, TDP2, TET2, TEX15, TGFBR3L, THAP7, THOC1, THRAP3, THY1, TIA1, TIGD5, TIGD6, TIMP1, TLE1, TM2D2, TM9SF3, TMEM107, TMEM138, TMEM160, TMEM39A, TMEM40, TMEM51, TMEM9, TMEM91, TMTC2, TNFAIP3, TNFRSF13C, TNFRSF1A, TNFSF10, TNNC1, TNRC6A, TOP2A, TOP2B, TOP3B, TPCN1, TPR, TPRA1, TPT1, TRAK2, TRAPPC4, TRIM2, TRIM29, TRIO, TRIR, TRMU, TRPM4, TRPM7, TSC22D3, TSEN2, TSNARE1, TSPAN3, TTC7A, TTC9C, TTPAL, TUBA4A, TUBB4A, TUBGCP2, TUBGCP3, TUFM, TUSC3, TUT4, TWIST1, TXNL4A, TXNRD1, U2AF1, U2SURP, UBAP2, UBC, UBE2C, UBE2T, UBE2V1, UBE2Z, UBN1, UBP1, UBR4, UBXN4, UBXN6, UFSP1, ULK3, UNC45A, UNKL, UQCC1, UQCC3, UQCRB, USE1, USP22, USP5, USP8, VAPA, VARS2, VCF1, VEGFA, VIRMA, VOPP1, VPS26C, VPS33B, VRK2, VWA5A, WASF3, WBP2, WDFY3, WDR19, WDR33, WDR54, WDR55, WDR76, WIPI1, WNK1, WNT11, WWTR1, XPO1, XRCC5, YKT6, YME1L1, YPEL3, YWHAZ, ZBTB10, ZBTB4, ZBTB43, ZBTB48, ZC3H14, ZC3H18, ZC3HAV1, ZFC3H1, ZFP36L1, ZGRF1, ZHX3, ZMIZ2, ZMYM3, ZMYND8, ZNF207, ZNF226, ZNF250, ZNF358, ZNF37A, ZNF416, ZNF45, ZNF467, ZNF473, ZNF480, ZNF487, ZNF511, ZNF548, ZNF552, ZNF580, ZNF587B, ZNF675, ZNF691, ZNF7, ZNF710, ZNF747, ZNF778, ZNF780A, ZNF831, ZNF92, ZSCAN26, ZXDC
